Source: Rummagene, which extracts columns of genes from supplementary tables. Genes are given as human symbols even where the study used another organism, and not in the table's order.

Genes (49): AFDN AKT1 APC ARID1A ARID1B ASXL1 ATM BCOR BRCA1 CASP8 CCND1 CCND3 CDH1 CIC CREBBP CUX1 DNMT3A EGFR ERBB2 ERBB3 FBXW7 FGFR1 FGFR2 FOXA1 FOXP1 GATA3 GNAS MAP2K4 MAP3K1 MED23 MEN1 MLH1 NF1 NOTCH1 NOTCH2 PALB2 PDGFRA PIK3CA PIK3R1 PMS2 PRDM1 PTEN RUNX1 SMARCA4 SPEN TBX3 TP53 USP9X ZFP36L1
Column: 12967_2024_5198_MOESM2_ESM.xlsx-Table_S2-Unnamed_16

Genes (59): AFDN AKT1 AKT2 APC ARID1A ARID1B ASXL1 ATRX AXIN1 BCOR BRCA1 BRCA2 CBFB CBLB CDH1 CDKN1B CIC CNOT3 CREBBP CTCF CUX1 DNMT3A EGFR ERBB3 ERCC4 ESR1 FGFR1 FGFR2 FOXA1 FOXP1 GATA3 IGF1R KDM6A KRAS MAP2K4 MAP3K1 MDM2 MSH2 NCOR1 NF1 NOTCH2 PBRM1 PIK3CA PIK3R1 PMS2 PRDM1 PREX2 PTEN RB1 RHOA RUNX1 SETD2 SF3B1 SPEN STAG2 TBX3 TP53 USP9X ZNF217
Column: 12967_2024_5198_MOESM3_ESM.xlsx-Table_S3-Unnamed_16

Genes (573): AAMDC AARD ABCB10 ABCC3 ACBD3 ACTA1 ACTN2 ADAMTS4 ADARB2 ADGRA2 ADIPOR1 ADORA1 ADSS2 AGT AHCTF1 AIDA AKR1E2 AKT3 ALG12 ANGEL2 ANKRD40 ANKRD40CL APIP APOA2 APOBEC4 ARF1 ARHGAP30 ARID4B ARL8A ARPC5 ARV1 ASPM ATF3 ATG5 ATP2B4 ATP6V1G3 AVPR1B B3GALNT2 B3GALT2 B4GALT3 BATF3 BCL2L2 BCL2L2-PABPN1 BPNT1 BRD1 BRINP3 BROX BTG2 C1orf115 C1orf116 C1orf198 C1orf21 C1orf35 C1orf53 C1orf74 C4BPA C4BPB CACNA1G CACNA1S CAMK1G CAMSAP2 CAPN2 CAPN8 CAPN9 CATSPERE CCDC185 CCND1 CCSAP CD244 CD34 CD44 CD46 CD48 CD55 CD79B CD84 CDC42BPA CDC73 CDK18 CENPF CEP170 CFH CFHR1 CFHR2 CFHR3 CFHR4 CFHR5 CHI3L1 CHIT1 CHML CHRM3 CLNS1A CLTC CNIH3 CNIH4 CNST CNTN2 COA6 COG2 COLEC10 COLGALT2 COQ8A COX20 CR1 CR1L CR2 CRB1 CRELD2 CSH1 CSH2 CSHL1 CSMD3 CSRP1 CTSE CYB5R1 DCC DDX59 DEDD DEGS1 DENND1B DESI2 DISC1 DISP1 DNAH14 DRC8 DSTYK DTL DUSP10 DYRK3 EDARADD EDEM3 EFS EGFR EGLN1 EHF EIF2D EIF3H EIF5AL1 ELF3 ELF5 ELK4 ENAH EPHX1 EPRS1 ERBB2 ERLIN2 ERN1 ERO1B ESRRG ETNK2 EXO1 EXOC8 EXT1 F11R F13B FAM177B FAM89A FBXO28 FBXW10 FCAMR FCER1G FCMR FGF19 FGFR2 FH FLG FLG2 FLVCR1 FMN2 FMOD FOXO3B FSAF1 G0S2 GALNT2 GARIN4 GCSAML GGA3 GGPS1 GH1 GH2 GJC2 GLRX2 GNG4 GNPAT GOLT1A GPATCH2 GPR137B GPR25 GPR37L1 GRB2 GRB7 GREM2 GUK1 H2AC25 H2BC26 H3-3A H3-4 HEATR1 HHAT HHIPL2 HLX HMCN1 HNF1B HNRNPU HOMEZ HRNR HSD11B1 IARS2 IBA57 ICAM2 IGFN1 IKBKE IKZF3 IL10 IL17REL IL19 IL20 IL24 INAVA INTS4 INTS7 IPO9 IRF2BP2 IRF6 ITLN1 ITLN2 ITPKB IVNS1ABP JMJD4 KCNH1 KCNK1 KCNK2 KCNMB2 KCNMB3 KCNT2 KCNU1 KCTD14 KCTD3 KDM5B KIF14 KIF21B KIF26B KISS1 KLF6 KLHDC8A KLHDC9 KLHL12 KMO LAD1 LAMB3 LAMC1 LAMC2 LANCL2 LAX1 LBR LEFTY1 LEFTY2 LEMD1 LGALS8 LGR6 LHX9 LIN9 LMOD1 LPGAT1 LRATD2 LRRN2 LTO1 LUC7L3 LY9 LYPLAL1 LYST MAL2 MAP10 MAP1LC3C MAPKAPK2 MARK1 MDM4 MED30 MEX3C MIA3 MIEN1 MIF4GD MIXL1 MLC1 MOV10L1 MRPL45 MRPL55 MRPS7 MTARC1 MTARC2 MTR MYBPH MYC MYO18A MYO1D MYOG NAV1 NCF2 NDUFC2-KCTD14 NDUFS2 NECTIN4 NEK2 NEK7 NENF NFASC NGFR NIBAN1 NID1 NIT1 NLRP3 NMNAT2 NR1I3 NR5A2 NSL1 NTPCR NUAK2 NUCKS1 NUP133 NVL NXPH3 OBSCN ODR4 OPN3 OPTC OR11L1 OR13G1 OR14A16 OR14C36 OR14I1 OR1C1 OR2AK2 OR2B11 OR2C3 OR2G2 OR2G3 OR2G6 OR2L13 OR2L2 OR2L3 OR2L8 OR2M2 OR2M3 OR2M4 OR2M5 OR2M7 OR2T1 OR2T10 OR2T11 OR2T12 OR2T2 OR2T27 OR2T29 OR2T3 OR2T33 OR2T34 OR2T35 OR2T4 OR2T5 OR2T6 OR2T8 OR2W3 OR6F1 PABPN1 PACC1 PARP1 PCNX2 PDC PDHX PFDN2 PFKFB2 PFKP PGAP3 PGBD2 PGBD5 PHB1 PHLDA3 PIGR PIK3C2B PIK3CA PIM3 PIPOX PITRM1 PKP1 PLA2G4A PLD5 PLEKHA6 PLPBP PLXNA2 PM20D1 PNMT POU5F1B PPFIA4 PPIF PPOX PPP1R12B PPP1R15B PPP1R3E PPP2R5A PRDM1 PRELP PREP PRG4 PROX1 PRR29 PRSS38 PSEN2 PTGS2 PTPN14 PTPN7 PTPRC PTRH2 PYCR2 RAB29 RAB3GAP2 RAB4A RABIF RAD21 RASSF5 RBBP5 RBM34 RCOR3 RD3 REN RGL1 RGS1 RGS13 RGS18 RGS2 RGS21 RGS7 RHEX RHOU RNF187 RNF2 RNPEP RO60 RPS24 RPS6KC1 RRP15 RSF1 RUMY1 RYR2 SAMD12 SCCPDH SCN4A SDCCAG8 SDE2 SERTAD4 SEZ6 SH3BP5L SHISA4 SIPA1L2 SLAMF1 SLAMF6 SLAMF7 SLC1A2 SLC22A17 SLC25A19 SLC26A9 SLC30A1 SLC30A10 SLC30A8 SLC35F3 SLC41A1 SLC45A3 SLC60A1 SLC7A8 SMAD4 SMARCD2 SMG7 SMYD2 SMYD3 SNAP47 SNRPE SOX13 SPATA17 SPATA45 SPMIP3 SPOP SPRTN SRGAP2 SRP9 STARD3 STUM SUSD4 SWT1 SYT14 SYT2 TAF1A TAF5L TAFA5 TARBP1 TATDN3 TBC1D3 TBC1D3F TBCE TBL1XR1 TCAP TEX2 TFB2M TGFB2 TIMM17A TLR5 TMCC2 TMEM183A TMEM63A TMEM81 TMEM9 TMEM94 TMEM98 TNFRSF11B TNNI1 TNNT2 TOB1 TOMM20 TOMM40L TP53BP2 TPR TRAF3IP3 TRAF5 TRIM11 TRIM17 TRIM58 TRIM67 TRMT1L TRPS1 TSEN15 TSNAX TSTD1 TTC13 TUBD1 UBE2T UCHL5 UFC1 URB2 USF1 USH2A USP21 UTP23 UTP25 VANGL2 VASH2 VMP1 VN1R5 VOPP1 WDR11 WDR26 WDR64 WFIKKN2 WNT3A WNT9A YOD1 ZBED4 ZBED6 ZBTB18 ZBTB41 ZC3H11A ZCCHC24 ZMAT3 ZMIZ1 ZNF124 ZNF281 ZNF496 ZNF639 ZNF652 ZNF669 ZNF670 ZNF672 ZNF678 ZNF692 ZNF695 ZNF703 ZP4
Column: 12967_2024_5198_MOESM5_ESM.xlsx-Table_S5-Table_S5_Comparison_of_alteration_frequencies_between_IBC_and_non-IBC_of_genes_included_in_the_GISTIC_regions_gained_amplified_in_IBCs

Paper: PMC11025259
